Paper: PMC3905469
Gene lists read by software from the paper's tables and supplementary files (Rummagene). Names were converted to human gene symbols, whatever the organism studied; row order is not kept.

Column: S1751731113002127sup001.doc-0-Gene_symbol
Caption: To view supplementary material for this article, please visit http://dx.doi.org/10.1017/S1751731113002127  Click here for additional data file
Genes (5): ACTB CXCL14 HAMP LPIN1 SDS
